Gene lists read by software from the paper's tables and supplementary files (Rummagene). Names were converted to human gene symbols, whatever the organism studied; row order is not kept.

Genes (6): LCN2 CCL2 IL6 GAPDH IRF1 HAVCR1
Column: 41419_2020_Article_2709.nxml--Primer
Caption: error of mean (S.E.M) normalized to GAPDH. The primer sequences were listed in Table **1**  Primers for quantitative RT-PCRRab27aIRF-1HrsnSMase2AMCP-1IL-6TNF-αKIM-1LCN2GAPDH

Paper: PMC7343869
